Paper: PMC8605608
Source: Rummagene, which extracts columns of genes from supplementary tables. Genes are given as human symbols even where the study used another organism, and not in the table's order.

Column: 13073_2021_1002_MOESM3_ESM.xlsx-Table_S8-Unnamed_1
Caption: non-m6A-circRNA/mRNA pairs after eliminating the interference of microRNA (Wilcoxon rank sum test, P = **3**)  Additional file 3: Table S8. The gained coexpressed circRNA-mRNA pairs of hyper m6A-circRNAs in PDAC cancer tissues
Genes (1910): TMEM131L, SELP, SORCS2, SIT1, GABRP, KCNB2, PPP1R14D, ETV4, ABCA8, ECT2L, QDPR, IRX6, DNAH2, CCL21, RORB, VAV3, TNS1, ANO4, MMP14, CDK18, ARHGEF6, SPATS2L, NFATC1, DDR1, ADGRF5, CTSE, MAOB, RACGAP1, CD38, NFIB, GRP, PTPRB, CKLF-CMTM1, ARHGEF38, CENPF, SEMA6A, NR1D1, MUC1, CIDEB, ATP8B3, DUOX1, AP3M2, DSG2, GPRC5D, SLC6A6, TBXA2R, ASPNAT, EBF3, GCNT3, TMSB10, BCL2, EPHX3, KRT17, NDRG2, KRT14, IGSF3, CEP72, VNN1, SDCBP2, EPSTI1, OXNAD1, CORO2A, PTHLH, SGK1, EREG, FAM43A, CLPS, COL12A1, NFATC2, ZNF575, KCNA5, CCL14, SLC25A45, CPA2, RBP7, CIT, TSPAN1, STOM, SARDH, PAX8, RBBP8NL, ESRP1, KRTAP5-2, KCTD1, APOLD1, ETV1, PIK3CD, PTTG1, VWA3A, CTRB2, PRDX6, BCL2L15, RERGL, KCTD14, PDZK1IP1, PLN, FRMD1, SERPINH1, TCN1, NTRK2, ABHD14B, HOXA10, MAMLD1, CEP131, MME, CDH11, SLC17A9, KCNA3, EVPL, MYRF, MUC17, ADIPOQ, HNF4G, QRFP, GDPD2, MYO7B, CHRDL1, GADD45B, ABCA5, CD3G, PCDHB14, RTN4R, H1-0, LRRC31, ZNF366, INMT, CKAP4, PADI3, TONSL, RGS9, RNF39, MLXIPL, UNC5B, UNC80, CCN5, TSC22D3, PLAT, TK1, CKLF, SYT4, OASL, EFNA1, TMC4, SCN9A, RAMP2, PLA2G2D, VLDLR, SLC6A8, KIF23, FGF2, CPED1, MAPT, ORMDL3, DEPDC1, EPHX1, WDFY4, H2BC26, CBFA2T3, CSRNP1, COL1A2, KLF9, KIF20A, CYP3A5, SLA, TSPAN5, PKHD1L1, ATP6V0E2, NUGGC, HLF, B4GALNT3, GPIHBP1, UCK2, CD48, DKK1, ZNF233, MELK, P3H3, SHANK3, CETP, CDS1, PLP2, MELTF, THAP10, RDH5, VIT, COL4A1, CLDN5, BTLA, PLEKHN1, IGFBP1, ANKFN1, BNIP3, PCSK1, PDE3B, VSIG1, CHST6, PLCXD3, TNNI3, ABCA13, PCDHGB5, SH3RF2, DSG3, ADAP1, FAM227A, TNFRSF11B, SLC7A2, SMAP2, SIK2, SPRR1B, CLDN12, PTGES, ELL2, LGR5, GMFG, ADAMTS7, RHPN1, LSAMP, GPX2, ST6GALNAC5, AQP5, AQP1, OAS2, SCIMP, AIF1, MMP13, SLITRK6, STEAP2, GLUL, CST1, TMEM44, CFD, C1orf115, NPAS2, CELA2B, SLC2A8, PXDC1, PECAM1, GDPD5, SLC35A2, CALU, S100A10, S1PR1, ICAM3, ITGA6, MEDAG, CAVIN2, COQ8A, NXF3, FRMD6, TMEM132C, GFUS, ANKRD36C, LAD1, PROM2, MROH6, CA4, PRKCI, SLC29A4, AGR2, ABO, DQX1, COL17A1, PLAC9, MOGAT2, GJB6, DDIT4, CYTH2, GSTP1, TNFAIP8, DNAH3, CAPN1, CTAGE4, GCLM, COL8A2, P4HA2, NR4A1, TRPM4, IBSP, ASAP2, LAMC2, CTSS, FAM114A1, TNFRSF1B, PRXL2B, DNM1, GIMAP8, CD14, CALHM3, PHYHIPL, VILL, NTRK3, ULBP3, SEMA7A, PCDHB13, PTPRCAP, EGLN3, ARHGEF35, STK17B, ITGAL, MKX, APLN, CIDEA, PI3, SLAMF7, HBB, OAS3, IKZF1, CDKN2A, TINAG, SAMD13, PLEC, ITGA7, BAIAP2L2, E2F7, S100B, USP54, RHBDL2, GRIA2, XAF1, SHE, AOC1, CYP4V2, LYVE1, HECW1, SLC12A8, SLC2A5, CYB5R2, PCK2, GPR171, KRT80, MGAT4A, GIMAP7, CORIN, LPCAT2, ASL, DLL1, SNAI2, FAM78A, C2CD2, PLIN3, LY6D, PRKCH, VWCE, PSCA, PDIA2, ALDOA, LCN2, COL22A1, GLI2, ABCA6, FNDC1, CBS, FAP, IL18RAP, TSPAN33, BAIAP2L1, CEACAM6, EPHA2, HOXA13, AVPR2, C2CD4B, FXYD3, TMPRSS3, JPT1, SPOCD1, MXD1, EGR1, IL27RA, KPNA7, PIEZO2, SST, MYT1, TAFA5, FHL1, MYBPC1, AP1S3, ARL14, BEAN1, KLK11, TNFRSF6B, DIO2, FYB2, GZMM, NPHS1, CYP4F2, TPM4, AP1S1, CR1, KIRREL2, ARHGAP32, BHLHE22, EIF4E3, SCEL, MYH14, ECHDC3, RASAL1, TAGAP, SCX, C1QTNF3, TMEM150B, MYO6, CX3CR1, FLT4, TBX21, TSPAN8, C6, ADAMTS9, EZR, PHGR1, CADM2, SPTSSB, DGKI, BGN, PCSK6, HIPK2, TUNAR, AKAP12, DPEP2, SCG3, SLC1A3, LYPD6B, MMP11, DIAPH3, KITLG, PKMYT1, STEAP1, GPM6A, KLK7, SEPTIN1, STAT5A, SERPINB3, CD5, TGFA, PTTG1IP, SOD3, PIP4K2C, SCAMP5, BCAS1, MYCT1, TFF1, ADA2, NOG, CD5L, B4GALNT1, ADAMTS18, KLF15, IQANK1, CLTB, ZG16B, NKD2, ADORA2B, AQP7, ADHFE1, RASGRP2, UPK3B, PPL, CYB561, S100A2, IRS2, MALL, ATP10A, TRARG1, SLC30A8, ITK, SLAMF6, KIF26B, TMEM132D, CACNG4, HEPACAM, COL7A1, COL16A1, TRIM29, ALKAL1, CHST2, ACHE, SLC43A1, TNFAIP6, PNCK, GOLM1, PYGL, BTG2, POU2F2, KCNMB2, CDKN1C, ACAT1, LPCAT4, NDRG4, NMUR2, GPRIN1, FBXL13, GPR63, ADGRF1, PTPRN, ADPRM, KCND2, TMEM45B, RAB27B, DNASE1L3, GPAM, UBE2T, IL6, GPD1, PAIP2B, TMEM63C, PLEK, PNPLA2, PER1, MUC16, SLC16A5, CCNE1, FASN, SLC24A2, PCDHB10, CSTB, CPE, TSPO, MAN1A1, AHNAK2, CD28, SPOCK2, G6PC2, SLC19A2, FAM111B, MYOF, USP2, CLIC2, EPS8L3, RAMP3, MYOC, IL6ST, KISS1, GPRC5A, ADH1B, CD55, ITGB6, PTGDR, EML6, ITGA2, RP1, CRIM1, ANXA8L1, TMEM52, DCBLD1, P2RX5, ADAMTS6, PTPRR, SACK1A, KATNAL2, NAALAD2, ADCY5, TBC1D10C, TMT1A, FCRL5, ST6GALNAC6, SLC44A4, SLC16A12, EMCN, GPSM3, H2BC13, EPYC, LDHD, SHISA4, DGAT2, HSD17B13, GFRA2, GCAT, CHGA, HSPA12B, VWF, ELF3, GPR150, GPR173, NUSAP1, DKK3, FAM184A, DYNC2H1, ZWINT, CDCA7, RGS18, EIF5A2, TM4SF20, ULBP2, HMGCLL1, GALNT4, SYTL3, ETV7, FOXD1, F11, DOK3, MNMIP1, GPR34, LAMP5, ITPR3, FHL2, RNF183, EML2, PRSS21, MCU, CD3E, IRF6, APOA2, SRC, NLRC3, BACE1, KLK1, RETREG1, PERP, AGMO, PRRG2, SACK1D, VWA3B, DPCD, CCDC34, IRS1, GALNT7, SAMD12, EPHX4, B3GNT6, ECM2, PRSS16, DIPK2B, SALL4, XRCC4, TTR, PALMD, GSTM4, SH3RF1, SYNJ2BP-COX16, PLCL2, SLC35F2, ESR2, NOS3, CAPN8, PKM, SETBP1, APOL1, NRROS, PWWP3B, CA9, RPGRIP1L, KCNE3, KIF18A, KCNA7, PC, SLC2A4, CDH3, FIGN, ECT2, LIMD2, SERINC2, NANOS1, SH3TC2, GPR87, UCP2, CEACAM7, MACC1, PLEK2, ELMO1, TNS4, PTPRC, FZD4, KIF13B, BBC3, SYTL2, NOXO1, WARS1, HSPB8, DCLK1, DLGAP5, ST6GALNAC1, CD37, DUSP4, KIF19, IAPP, PRELID2, SLC16A4, PLXNA4, CHI3L2, H1-5, WNT5A, MVP, CHGB, IFIT1, POU2F3, THEMIS, DNAJB13, RHPN2, NKX3-2, CENPE, SORBS1, RCSD1, RIPOR3, PDPN, ACSM3, TNNT1, IGSF10, ANK1, ARHGEF5, ARHGAP40, PRSS2, CDC20, C1QC, AASS, CBX7, CABP4, TAL1, EFNA4, SPAG1, ROR2, NRG3, CDK1, GFOD1, SELL, ABHD2, CFAP45, CXCL17, EFNB2, SEC14L4, KAT2B, EAF2, VAMP2, SH3BP5, FANCI, TG, ARHGEF16, CAPG, CARD11, ABCG2, ARHGEF26, ENPP3, TGFBR3, SOX7, FGFBP1, SCN4A, LYL1, TMPRSS4, PBLD, LIPE, ADA, ANLN, XIRP2, NPTX1, FAM53B, CANT1, GOLGA8Q, PRSS22, STK39, CA3, TRIM46, REG3G, CDH2, POC1A, CXCL5, STRA6, LRRN1, MUCL3, TMEM107, GAPDH, CD209, CRYBG2, FZD1, OMA1, PRSS1, SFTA2, CTSV, SPC24, EFNA3, NPSR1, NUAK2, ELAPOR1, ARHGAP11A, SLC39A11, MC1R, CCDC152, RGCC, PKD1L1, DHRS9, APMAP, GRHL1, KCNIP2, PSORS1C1, S100P, MECOM, FAM110D, ABCD2, SEC14L2, CELSR1, HCLS1, HS3ST1, ASPHD1, POSTN, MTTP, MMP3, HMGA2, TNXB, PPM1K, PID1, HLA-G, PGM2L1, TRIM7, GCH1, MAPK15, SLC9A2, ANKRD62, ADGRE1, TMEM63B, TSPAN7, PRRT2, SLC26A9, OMP, RNF150, COL5A2, VSIG2, TMEM92, RAB30, MMP28, BMP6, GRIA3, PALM, DAAM2, MATN3, KLRK1, CYSTM1, AIFM3, ERBB3, MMRN1, P3H4, RCAN2, ARHGAP30, CAT, LGALS3, HERC6, SOD2, TYRO3, COL8A1, ADGRF4, CLEC3B, ALDH2, CYP24A1, GPT, GALNT16, RRM2, NREP, SAPCD2, FAM3D, ARHGAP25, KRT6B, SH2B2, DACT1, ACSL1, GPX3, PLEKHO2, NUF2, ITM2A, MKI67, S100A6, ASPHD2, AP1M2, RBP4, SERPINB4, SPINT2, FHL5, NMU, ADAMTS1, ANKRD1, RASSF6, GPT2, OIP5, RHOH, NUAK1, GJB5, CCL4, PNLIPRP1, CYP4F3, GALNT14, ACKR3, PTPRH, CACNG6, ADRA2A, TNFSF4, SLC25A20, OLFML2B, KIF5C, DUOXA2, PROX1, SLC9A4, POF1B, IGFL2, CASKIN2, NPR3, HOXB7, C1GALT1, NHERF4, PRSS3, MUC3A, FRAT1, FRMD3, IPCEF1, CLSTN2, GKAP1, SAA1, KRT7, PAK1, CLDN18, IQGAP2, SIM2, WNT7B, KCTD12, SULF1, FERMT1, SLC13A5, EMILIN1, LVRN, PRR16, KDM5B, SLFN12L, CPS1, PRKAR2B, BEX5, NOVA2, CPB1, UGT1A5, CEBPA, PALM2AKAP2, CYP26A1, KRT19, KLK6, POU2AF1, DKK4, SLC26A7, SLC25A33, SOX18, PLPP4, HVCN1, C7, GPLD1, IER5L, GCLC, ANXA8, MYZAP, CNKSR2, SULT2B1, MACROH2A2, PARM1, SGPP2, PVRIG, IKZF3, NAP1L2, CNRIP1, CBLN4, ELAVL4, SOCS3, CH25H, HSPB6, HOXB5, RAD51, SNX7, SASH1, RHOU, AQP9, CXCL3, GPR35, SORD, CBLC, WFDC3, GABBR2, KANK1, P2RY8, CDH17, PEG10, SPOCK1, F5, MCEMP1, MXRA5, CAPN9, PCDHGA1, PLCG2, LMO7, SUSD5, RGL1, ADAM12, FGD3, CD34, S100A16, PARD6B, CDC20B, VMP1, PRC1, FTCD, GNG11, PPP1R12B, AIF1L, MSLN, ABHD17C, AKR1C1, CMTM1, SCD, PMAIP1, CENPI, CCDC85A, CD99L2, ERN2, KIF4A, PDCD4, ADAMDEC1, DPP4, MEF2C, DPT, CAPS, SLC9A3, PYCR1, MAPK13, RAI14, IER3, NOX4, CPA6, CPT1C, PSORS1C2, SOX21, TIMP4, COL6A3, CCK, SACK1H, CD320, AIFM2, KRT13, RIN1, SPX, ADRB2, MESP1, COL10A1, PRXL2A, VIM, COL24A1, RGS7BP, SPNS3, IGF2BP2, EPM2A, ARHGDIG, GABRD, SOCS2, ADAMTS15, KIF14, PLXNB3, EPCIP, FOXJ1, GATM, LGALS4, BMP4, GP1BA, CSF1, TP63, KCNK3, ERP27, LRRN3, ALDH3B1, CELF2, CD82, IL1A, SLC39A5, CHMP4C, ALOX15, SERPINB5, ADGRV1, COL3A1, SLC7A10, PLAAT5, PPP2R1B, PTGER3, THBS2, RNF122, DNTTIP1, ITGB5, DTX2, TRNP1, BTG1, TMEM182, ALDH4A1, EDNRB, CD36, NRCAM, BMP5, KLHL32, CCN4, CD79A, DDX60L, AGR3, CLEC4G, MTMR11, TF, AMIGO2, MT1X, GRPR, RAB25, LANCL3, CYP2S1, SBSPON, NET1, PLCL1, DMBT1, SELENOP, FN1, C1S, IL3RA, TNNI2, ZBED3, GPR174, TMEM170B, ABCA10, BICD1, PLPP3, MMP19, CAPN5, ACKR1, SORBS2, PRKCB, TGFBI, SLC2A10, BPHL, CNTFR, HGF, PM20D1, HOXA11, NDNF, ABHD11, H3C14, NTS, KIAA1217, PIMREG, CTRC, CGB7, GPM6B, TDRD1, PCSK2, FAM117A, PDE4C, TMEM158, C14orf180, LIN7A, MPEG1, PAPPA2, FIBCD1, PPY, SLC25A42, TRIM59, C17orf58, PEMT, TXK, LPL, CD302, MIA, FAT1, EVX1, OLFM1, CENPU, ADAMTS12, CCNB1, HMGA1, ST6GALNAC3, PLCD3, TMC7, MISP, FOXQ1, S1PR4, SLC4A10, AOAH, MICAL2, ANKRD44, BAALC, MEI1, ACO1, CSF3, MSX2, G0S2, PRSS51, ISM1, LRRC66, A2ML1, AMY2B, SYTL5, ANKRD53, C19orf33, ATOH8, GRM5, PLBD1, MUC4, IL31RA, NOL4, RADIL, ZC3H12D, KCNJ14, LRRC55, S100A4, BEX1, CGB5, LILRA4, TP53INP1, MIF, ACOT2, AKAP7, PLXDC1, MARCKSL1, PDE5A, EFNA5, TMC5, SLC66A2, SPAAR, PTX3, MUSTN1, APCDD1L, EGFL6, MPZL2, GRAP, CPA1, CD79B, ERO1A, CERCAM, ANO1, C1QTNF6, TNFSF9, CD300LG, PFKFB1, SRPK1, MMEL1, DOK4, CTHRC1, MANSC1, CHIT1, NKG7, GRK3, IL10RA, CEACAM1, ADORA2A, TOX3, PSAPL1, IRF8, DTL, CKAP2L, ACSL6, PCDH1, ADCYAP1R1, PDK4, IFI44L, TM7SF2, ADGRG2, PLS1, ESR1, FOLR2, MST1R, PPP1R16B, HIF3A, TAF4B, BIK, TBC1D3L, CDO1, TUBA1C, GALNT3, SNTG2, ACADS, B3GALT5, SYNM, CPLX2, WNT2, ACAP1, CARMIL2, CEL, NFIA, PCDH19, IQCE, UHRF1, FKBP5, RASSF7, TRIM16, DHRS12, CTRL, P2RY2, FRMD5, CAB39L, MX1, JADE1, TUBB3, SACK1B, ABHD15, GP2, CCNA2, MTMR7, PTGDS, PRDM8, JUN, FKBP14, RCN3, IGFBP3, ERBB2, IFI27, TREML2, LEPR, BZW2, PDZK1, APOA4, H2BC18, PRSS12, CD177, DTX1, HS3ST3A1, ANPEP, TMEM86B, TESPA1, GPRIN3, GALNT5, LAMB3, CILP2, CD69, SOX11, PHGDH, IL33, OSBPL3, ATRNL1, KIF26A, GHR, HJURP, PDZD4, RXRG, AGRN, ITGAD, AFAP1L2, KLK10, MPZL3, ERG, JUP, CDC6, CRIP3, PYGB, MMD, LILRB5, MAL, SERPINA5, WDHD1, KHK, VSTM5, ADAM9, PERM1, TCF7, HJV, HOGA1, VCAN, EPHX2, MLANA, KDR, PTGER2, ZNF165, MUC20, GIMAP5, TUFT1, SATB1, PLA1A, ADAMTSL3, CEACAM5, DOK2, LGALS2, PIK3R1, COX6B2, CHODL, RAB38, RUNDC3B, CCDC158, TAGLN2, RHOB, SHISA2, BMP7, ITGA4, SDR16C5, RAB11FIP1, LEF1, ITGA3, ADGRG5, RSPO3, ZNF365, MAP7D3, TMIGD2, TEK, TENM1, STARD8, IGF2BP3, PAEP, CYP3A4, ATP1B1, KCNK1, KRT23, GJB4, TNFRSF21, ANO2, KIAA1549L, CALML4, SCUBE3, ALDOB, SCG5, IFITM10, TMEM220, SLC20A1, LRRN4CL, P2RY10, BBIP1, SIGLEC11, ANTXR1, CLEC4M, TPM1, MYC, EFNA2, STYK1, ROBO4, MCM4, MTARC1, PLIN1, FLT3, DDIT3, GPX8, CIDEC, RNF157, UGT1A3, TSPAN32, SYP, OTOGL, ITGB4, CLCN1, VDR, CAMK1, CDC42EP4, SYT8, ANXA2, GHRL, ENC1, SCRN2, OAS1, XKR9, TRAT1, MUC5B, BRSK1, HPN, APOA1, WASF3, CREG2, ARHGAP45, BIRC7, FOSB, RUNX2, PIAS3, ABCA9, CYTH4, CDC25C, CD4, RAB26, KLHL31, TIAM2, SGIP1, ALDH1A1, PGK1, UGT1A10, HAPLN1, IFNE, BACH2, SFTPA2, ECI2, SDK1, POLR1E, H2BC5, CPM, SNTA1, MGAM, TMEM236, FMO2, C3orf80, LMO3, MEOX2, PAK3, GIMAP4, LAMA3, MAN1C1, COBLL1, TCF7L1, ADCYAP1, BRIP1, C5orf46, TFF3, COL11A1, ZNF684, SLC2A1, PCK1, LOXL1, ETS1, CD9, SRMS, SVEP1, RSAD2, INHBE, AZIN2, PRDM7, MAGED4, CCDC74A, LEP, MYOM3, GDF10, RILP, TNFRSF13C, TDO2, RMI2, WNT10A, HSD17B6, PKP3, MBOAT2, DUSP26, BCO1, SLC6A1, GNG7, GPAT3, IL24, DUOXA1, TFF2, FBLN7, PAQR4, CST6, ALDH6A1, DSC2, PDE6G, ANXA3, TM4SF1, STAB2, PROB1, PPP2R2C, PDE2A, INS, RASL10B, LGALS3BP, KDELR3, KL, MT1M, ATOSB, PI16, DDX60, AKR1C2, SCN3A, IFI44, ONECUT3, INHBB, BMAL2, RETSAT, ACACB, CCL2, EGF, NCAPH, NFIL3, LIPH, CRCT1, TOB1, ROS1, HLA-DOA, SHROOM1, IL1RAPL2, SOX5, VSTM2L, EBI3, SLC7A11, APOB, OCIAD2, LCK, TENT5C, CCR2, CERS4, SPRR3, FABP1, ESM1, SMOX, CRACD, IL2RB, MEX3A, FANK1, SFN, TMED6, RASIP1, PLIN5, CD109, H3C1, TMT1B, RHOC, FER1L6, XKR5, ADAMTS2, NECTIN1, CPAMD8, LY6E, CITED2, SESN1, ZMAT1, ZNF331, SPARC, SLC39A4, LRRC15, PRF1, ENPEP, DUOX2, GSTA2, TFAP2C, ZNF185, GJB2, CYP2J2, CSF2RB, RFLNA, NTF4, CYP4X1, OXTR, SLC4A3, IFIT3, PTK7, IL20RB, USH1C, IL12RB2, HOXB6, FCER2, IFI6, VEGFD, ADIRF, FUT2, S100A14, NFASC, PCDH7, HEPH, TMEM54, CXCL12, SLC9A9, CD27, CAND2, GPC3, PCDHGC5, IL11, CNIH3, PLAU, STEAP4, C11orf21, CCM2L, TBC1D9, ACADL, NETO2, TPI1, AFF3, GIPC1, CKM, TICRR, GRB14, AKNA, ADCY4, CDCA8, LGALS12, FBLN5, CKMT1B, PDE8B, MARCO, CTRB1, PPP1R14C, CCR7, SQLE, ABCA12, POLQ, VTN, KMO, BHLHA15, CELA3A, BACE2, ENOX1, COL13A1, ALPG, GJB3, XIRP1, LMNB2, CDCP1, SLC6A16, DCBLD2, LHFPL6, REG4, FFAR3, FLI1, MFNG, MZB1, NR5A2, P4HA3, CCNB2, ILDR1, GYG2, RFX8, JCHAIN, GAS2, CLSPN, COL25A1, MT1A, LOXL2, COMP, STAT4, HLA-DQA1, KDM6B, KRT5, ADAM8, GRAMD2A, PLOD3, GBP3, PREX2, NECTIN4, LOX, JAK3, NOVA1, ITPR1, ADPRH, IL7R, CISH, PLXNA3, CYB5D2, SP6, F8, ERO1B, SIRAL2, THY1, FAM216B, TBX6, ATP10B, MAMDC2, CHST9, DDT, NHS, CNKSR3, MT2A, FAM107A, ISG15, SYBU, LIMS2, STX11, CYFIP2, SLC6A14, CAVIN4, HSPB7, C1orf116, RAD54B, RIBC2, SLC52A3, CHEK1, ABCC6, FOXD2, GALE, VKORC1L1, ANGPTL1, SEMA3G, NEGR1, SNX10, LXN, KDM8, HPGD, HEPHL1, MYO1A, NEK2, FCMR, GAD1, PTGFRN, PFKP, HADH, ALDH3A2, HAVCR1, KRT6A, CCDC74B, FXYD1, NMUR1, PTPRU, GSDMC, FGD6, MATN4, PHLDA2, GNMT, PRAME, HELLS, CFAP47, THRSP, ANOS1, CCDC3, CATSPER1, TESC, CRYAB, CCDC150, SAT2, TTN, ABHD5, ITGA11, EPPK1, ZNF816, SRD5A3, CCN6, ATP1A2, TACR1, CNOT6L, CPNE7, IGSF9, CPZ, MATK, KLK8, N4BP2L1, SUSD3, CALHM6, ATG9B, PLIN4, ECM1, USP18, HSF2BP, TLR8, RBPJL, ZEB2, RADX, ACOT1, GAD2, NQO1, ANXA10, E2F8, KRT16, POGLUT2, MAGED4B, CCDC69, TNFSF15, TRIB1, CYP4B1, INHBA, DEPDC1B, TPBG, RELN, MCAM, LYPD2, F11R, AEBP1, CLDN23, EXO1, RIPK3, NIPSNAP3B, FSCN1, COCH, PTPRQ, UCN2, IDNK, TRIP13, PRSS33, CD2AP, EPB41L4B, PLOD1, TLR4, FOXL1, HHIP, SLIT1, ADAMTS4, FLNB, KRT81, FABP4, KBTBD8, TMEM196, COL1A1, MAPK10, EYS, PLSCR4, TMEM200A, INF2, ACADM, ABHD6, SH3GL2, ZNF831, CRB2, PLA2G10, CCR5, TPST2, APBB1IP, TMC8, MFAP2, NOTUM, ARSI, PCDH9, S100A11, APELA, SULT1C2, CLIC1, PLCB3, SLC16A7, UGT1A9, CLTRN, LAX1, NR3C2, ENO2, KLRB1, TNFRSF17, B4GALT4, RNASE6, CD8A, RNF225, NBL1, SMAGP, UPK1B, DNAJC6, SMIM22, PLA2R1, H2BC17, NRN1, LEMD1, CLDN4, TFAP2A, SLC25A27, SLC45A3, FOXC2, ZNF101, MAOA, SDC3, AMN, FLRT2

Column: 13073_2021_1002_MOESM3_ESM.xlsx-Table_S8-Unnamed_8
Genes (424): GNB1, LARP1B, RSRC2, ZNF124, ITGB6, LRRFIP2, NSD2, ALMS1, RABL6, SART3, MMP14, SEPTIN10, CLDN4, ERP29, MACROH2A1, ZHX3, HDAC5, IQCE, REV1, PATJ, SRRM2, MIPOL1, KMT2E, DYNC2I1, ANKRD36C, ADPGK, NECTIN3, TNS4, MYH9, RBM25, AUTS2, SRRM1, DUOX2, BICD1, UACA, THBS1, TRIP11, PAK1, TAF15, SMARCC1, ZNF532, FIP1L1, HP1BP3, SEMA4B, JADE2, PDCD11, YEATS2, BAIAP2L1, NUDT9, NQO1, MELTF, VMP1, MVP, STK3, RBM6, CHD1L, MCM3, COL4A1, CEP85, DDX42, PCNT, ZNF618, HUWE1, ZNF148, FOXJ3, ARSD, CLIP1, ATP2B1, H1-0, PITPNB, SCPEP1, COL3A1, XRN1, ESYT2, ZNF236, TPM4, IFI27, CBFB, TOP1, SPARC, SPAG9, CRCP, PES1, MTNAP1, PLEKHM2, FBN1, MTUS1, MYO5B, GOLIM4, USP6NL, ARGLU1, BST2, FLNA, ZNF521, POFUT3, KRT19, ABR, TANC1, CCAR1, PRR12, MXRA5, CNN1, PLAT, SH3PXD2B, PDLIM5, THAP4, EYA3, DLC1, GALNT7, MRNIP, ZFHX3, RAB13, RASA3, GBF1, MPRIP, KRT16, ANKRD36, RPH3AL, PLK2, MYOF, INF2, MAPKAPK2, XRRA1, ARMH4, SRSF11, VTI1A, DLG5, USP38, RCCD1, MMP28, SYMPK, SMARCA1, LRCH3, GOLM1, RAPGEF5, GPX1, GLI3, RIN2, ISM1, RSRC1, TAF4, POLR3C, STX12, KIF5B, BACH1, PDCD4, UBN2, LENG8, SHB, MACF1, HNRNPUL2, FCGR3A, ENAH, SMARCC2, ITGA3, UBE2R2, ARFGEF1, ZNF114, MTDH, BMAL2, EVI5, IFIT1, CD2AP, AHNAK, FGF7, CCDC47, ANKRD26, AKAP10, MICAL2, KRT6C, ARPC2, ABCC1, PNN, MX1, ASAP2, SULF1, TNIP1, HDGF, COL6A2, BIRC6, BAZ1B, LMCD1, PIEZO1, PHLDB1, ZSWIM4, RAB3IP, SHROOM3, SPECC1L, NUMA1, RRBP1, COL5A1, METTL8, UBAP2, EGLN1, H1-4, ZEB1, EIF4G2, DCLK2, KLC1, PHC3, BDP1, RABGAP1L, PTK2, COL1A1, ARHGAP26, NUCLEOLIN, LMTK2, GOLM2, CCNI, RBM23, UBXN7, BRD1, MIMS1, UBA2, MYH11, NHSL1, ATRX, TSHZ1, DDX5, PHACTR2, COL1A2, CCDC91, MRC2, PPL, TNRC18, IFT74, TBCD, ULK1, CORO1C, SENP6, S100A6, RASA1, MAD1L1, CANX, VCAN, COL5A2, RILPL1, FAT1, SYNRG, SETD2, COL11A1, PLEC, SPEN, NT5DC1, TAPBP, SP100, EIF4G3, SEC31A, SEC63, CLIP4, CLK3, STIP1, SH3KBP1, RASEF, DDX10, ZNF638, ANP32E, ANKRD50, SPECC1, INSR, ASPH, TXLNG, NRDE2, PSMD4, ROCK1, PTPN12, HNRNPM, NCOR2, PTAR1, EVPL, TCF20, KLHL24, RSF1, SLC4A1AP, RYK, SYNE2, LMO7, PCM1, MPP1, MAP7D1, XPC, NGRN, SNRNP70, KARS1, AKAP13, CREB1, ACBD6, MYO1E, CTTN, ZSWIM6, LAMA5, ZNF197, FNDC3B, SIPA1L1, PSEN1, PSAP, SULF2, RILPL2, PHF3, DST, GPATCH2L, PRUNE1, STK39, COX5B, CPB1, GOLPH3, GPBP1, RNF213, RFC1, CLIP2, RNF38, RAI14, ZNF586, OS9, COL6A3, KRT18, DAP3, CLEC16A, EHMT1, HGS, ANP32B, IRF2BP2, MLYCD, MYO9B, COL12A1, AEBP1, EIF3G, LPAR3, SANBR, NDUFS4, GABRP, EEFSEC, LEF1, RPL8, HOOK3, RUNX1, ZNF778, B3GNT3, SPTBN1, PRKG1, PRRC2C, ZFPM2, KAT6B, MYH14, NIPBL, STT3B, CGN, SPI1, HECTD4, RBM28, SNRK, TACC1, MACC1, MICAL1, EPHX2, ZFP36L2, KDM5A, FNBP1, HERC1, COL4A2, KRT6A, HAS2, EPSTI1, CCDC9, SP2, SH3GLB1, SERPINH1, ARHGAP5, SDC1, HABP4, USP54, NET1, CSDE1, LCA5, GSPT1, CHD2, RNF115, TNFRSF10B, CUX1, DHX33, SDCCAG8, FGD4, DSE, CALD1, ZNF398, UNC13C, CAPRIN1, KRT7, RAD54L2, NPAT, EEF2, RBM39, ZBTB11, ENC1, MAN1A2, NRDC, PDGFRB, SLC41A2, AFF1, DIS3L2, EZR, TP53BP1, HNRNPU, MDN1, BRD10, MAP3K4, DPP7, FN1, NUDC, GIGYF2, CD151, TRIM35, EXOC6B, ZNF827, NDRG1, ERC1, CEP89, TPM1, TMPO, MYO10, SYT8, APLP2, ANXA4, MED13
